Paper: PMC11802241
Gene lists read by software from the paper's tables and supplementary files (Rummagene). Names were converted to human gene symbols, whatever the organism studied; row order is not kept.

Column: CTM2-15-e70220-s001.docx-2-Name
Genes (8): IL34, AXL, ANGPT2, DCSTAMP, VSIR, ADRA2A, INHBA, ECM1
